Source: Rummagene, which extracts columns of genes from supplementary tables. Genes are given as human symbols even where the study used another organism, and not in the table's order.

Genes (744): RAI1, CCDC71L, EIF4A1, APEX1, PABPC1, KIF1C, CCDC9, TRIM33, RBM27, NCOR2, POP1, VHL, DDX3X, RPS6KB1, EPN3, KMT2A, TNRC6B, RPL4, RBM3, PPM1F, KAT6B, TIAL1, WDR13, KMT2B, DIDO1, BCLAF1, MAP3K20, PABPN1, CSTF2, SMARCD1, HNRNPA0, POGLUT3, ZNF318, PRPF6, DHX9, COL1A1, ABHD11, H3C14, SRXN1, EOMES, SFPQ, GAR1, RITA1, LSG1, SRSF9, THEMIS2, GATAD2A, DNMT3A, SAMD1, HTRA2, PLEKHG2, PKM, POGK, TPM2, SAFB, ZMIZ2, KRT6A, MTA1, NECAP1, CUEDC1, CEP85, G3BP1, SNRPA, TAF15, PLEKHA4, EIF4G2, NFIB, DIAPH1, NME1, SAMD4B, ZNF639, MYEF2, RCC1, PPP1R10, CRIP1, GIPC1, SRRM2, YY1AP1, NCOA6, SNRPD3, NUP107, PRR36, H3-3A, DUSP26, RPS10, DDX27, RELB, YARS1, PSMB1, FOXK2, GPSM1, WIPF1, TARDBP, TULP4, NXF1, MED14, RRM1, RBM46, PDIA4, TUBB8, SLAIN1, EIF2S2, CCDC9B, SRSF4, WAPL, CHAMP1, TONSL, RGS12, MAVS, KANK2, ITPKC, NPM1, ADAR, FAM241B, CMAS, CS, CNN2, STIL, MYH11, BTF3, RPL7, SH2B1, RPS19, KRT24, SNX3, H2AC8, TOX4, ARHGEF16, GLRX5, VCF1, KRT85, MED12, ING5, DUT, LCP1, IRS2, XRN2, BCL9L, FRMD4A, FBXO31, TAGLN2, GMIP, SRRT, FXR2, PRKDC, JMY, RRP12, SRRM1, DVL2, TBC1D4, RBM15B, PCNX3, PPAN, CBX2, DAZAP1, GATA3, HNRNPC, KBTBD2, NUDT21, CCT3, EWSR1, BSN, RPL23, EIF4B, SYNCRIP, PHF3, UFL1, ACTC1, TUBB1, NAT10, KMT2C, COL22A1, TET2, GAS2L1, NELFA, ZSWIM8, OPA3, PRRC2A, KRT9, RSRC2, PHLDA2, LARP4B, ZGPAT, SAMD4A, PYGO2, SON, HMGB3, VDAC3, TCEAL2, PROSER2, TENT2, DENND11, RBM47, HTATSF1, PAPSS2, KRT12, TBCB, CASD1, GPS2, ARHGAP32, HMGB2, HNRNPAB, PDS5A, SAFB2, RAB5C, POM121C, SETD1A, NOLC1, CHD7, PRPF40A, DERL1, PPIP5K2, DBN1, RXRB, PLEKHG3, KRT15, TAF6L, KMT2D, HABP4, PABPC4, CPSF6, NUP153, ANKZF1, XRCC1, BAD, PFN1, CCSER2, PRMT7, USP54, U2SURP, WASL, SRA1, CNOT4, H3C1, RPL15, ZC3H13, FUBP1, ACIN1, TP53BP1, TKT, PARD3, CHTOP, MEPCE, LARS1, TNIP1, TRIOBP, MRTFB, CLASP1, DDX42, PDCD6IP, EIF4ENIF1, TTF2, FAM110C, TEAD2, CASKIN2, FBXO46, REXO1, NCOA1, ABCF1, ZXDC, GAPDH, EVX1, THAP11, PML, WWC3, TRA2B, CLIP3, HNRNPD, DHX36, RBFOX2, ELAVL1, CHMP5, GPD1L, PKP2, DDX5, KRT80, MPHOSPH8, HNRNPR, ANKRD17, ARK2N, DYNC1LI2, FMR1, MTCH1, RBMX, TAF4B, TRA2A, BORCS8-MEF2B, SUPT5H, PABIR2, TRIM24, BBC3, CTNNA1, KRT2, SNW1, ZNF503, TROAP, PGD, EP300, CAMSAP3, PRMT6, CWC15, FASN, UBE2K, KIF5B, CDK18, RC3H2, NUCLEOLIN, WWC1, ZW10, SERBP1, GNL1, STAU1, FLNB, GAPDHS, RRBP1, DDX23, CNOT11, RFX5, HNRNPDL, CSDE1, MAP2K4, VAX2, NUP133, PLEC, SLX4, LMNB1, TANC2, EEF1A1, HNRNPA3, GIGYF2, SRGAP1, DPF2, NUMA1, GTPBP6, MIA3, EPOP, SRF, NFKBIL1, CDK12, MYH9, CTSB, SNRPN, SHMT2, PTCD1, WDR36, DNAJB1, GRIP1, HNRNPF, EPPK1, KRT1, CHERP, RPRD2, LSM4, NONO, CCDC117, PCBP1, ARHGEF40, ATXN2, ZBTB5, NHSL3, PGAM5, YTHDF1, TUBB2A, DCAF6, PRRC2B, CHD1L, E2F3, MYH10, OTUD5, TMC6, HNRNPH3, ARMCX1, SLTM, API5, PNN, SOD2, EMILIN1, AMBRA1, PCF11, PKP3, WIPF2, HERC6, NEBL, MED13L, USP13, CAT, BPTF, RBM7, PDLIM7, LARP4, PAPSS1, TUBA1B, MRPS5, RC3H1, AVL9, HNRNPA1L2, ALKBH5, YBX3, HSPA2, HNRNPUL2, AIMP2, HNRNPL, ZNF136, NDUFS5, MTX1, RPL26L1, PPM1H, DACT1, CTTN, LYPLA1, FAM120C, NIPBL, ANP32B, PAK4, WEE1, LMNA, PTPN23, LRTM3, INSRR, FOXK1, TSEN54, CACNA1H, KLHDC10, ZNF384, NCBP2, PPP1R3F, IRS1, TAF4, C6orf132, CAPRIN1, RUNX2, SLC30A6, STAT1, TINF2, KCNAB2, BCORL1, CDC42BPB, RPLP0, RANBP2, HSPA5, PHF1, SRSF2, ZNF407, PAIP1, PPME1, RBM39, H2AX, EIF4H, PURB, UFD1, G6PD, TUBB, VPS13C, ESRP1, BCOR, ZBTB4, RGS3, FBL, YBX1, UFM1, ZC3H18, POLR1G, DNMT3B, G3BP2, CLASRP, HNRNPH1, NR1H2, VAPB, H2AZ1, CENPB, KNOP1, XRCC5, MSI2, FSD1, SF3B2, EP400, EEF1A2, NRGN, DDX21, EIF3L, ANGEL2, KHDRBS1, MARK3, H2AC21, MYO1B, HOXC13, SMNDC1, AKAP8, GALNT6, SLBP, RPL6, LENG8, SMN1, OAS3, CSTF2T, PSPC1, DHX15, NUP205, PRDX1, UBOX5, ZNF326, DNAJC8, NCOA3, CASC3, INPP5J, HNRNPA1, AKNA, MAML3, BMS1, RACK1, CGN, LMOD2, SMG7, RPS11, PI4KA, LRRC40, CCAR2, RALY, SART3, ZBTB7A, TUBB6, TXLNG, HSPA8, KRT8, ATRX, TUBB4A, TAF6, PKP4, LEMD2, ZDHHC5, RPS15, CREBBP, TFG, FBXL18, CNDP2, ZNF687, ALYREF, SORBS2, WBP11, ARHGAP27, PRMT2, TAGLN3, FAM117A, UBE2M, RAVER1, TBX2, H4C9, RACGAP1, HCFC1, TOPBP1, STAU2, RBM14, SPEN, SMG6, TPR, SAMHD1, CBLL1, BUD13, RBM10, PRRC2C, HSD17B4, HNRNPK, TRIP6, WIZ, USO1, TCERG1, TRMT1, KHSRP, RPL26, SRCAP, BCL9, TRRAP, DTX2, KRT18, SNRPB, SESN3, SLAIN2, DDX31, GOT2, BRF1, HNRNPH2, ASXL2, MYH14, DVL3, OSBPL10, SPATS2, UBR5, FECH, U2AF1, FBRSL1, GSE1, SRSF1, MCRIP2, CCT4, ACTB, HSPA1A, ARID1B, THRAP3, MIDEAS, BRIX1, TUBA1C, FBRS, CHTF8, PSME2, CCT7, EIF4G3, SAV1, AHDC1, RPP38, COPRS, DDX60L, PUM2, ACSS3, PDHB, AKAP10, CTSA, OTUD4, AKAP8L, ACTBL2, HNRNPU, PRDX6, SRSF6, UVSSA, PHF21A, COL3A1, RPS2, SUGP1, GALNT16, SCAF4, CIMAP1B, DDX54, PDCD7, RBM42, GEMIN7, NDRG1, NOTCH3, TAP1, TRIM47, ATXN1L, TSSC4, HSPH1, AAAS, ULK1, EPRS1, PHIP, ARID1A, COL4A2, MBD3, ZBTB10, TKTL2, XPC, HSP90AA1, IPO7, KRT19, HUWE1, LEO1, LRRC24, TAF9, VIRMA, SAP130, SF3B1, QPRT, SNRNP70, SRSF5, CRTC2, ZNFX1, PRAMEF22, ZNF142, DCP1A, TUBB2B, DDX46, PPIG, HSPB8, TMPO, RPL13, HNRNPM, ZNF638, SSBP3, PSMF1, TCEAL5, ADAM9, COIL, SLC3A2, ACTN1, FAM120A, FUBP3, LATS1, SCAF11, RBM33, CEP170B, RUNX1, PLEKHA6, PLEKHG6, HNRNPUL1, TUBB3, PPP1R13L, DYNC1H1, DDX17, ETF1, MISP, DHX34, EIF4G1, COG5, AP2A1, HSP90AB1, HMGXB3, QKI, GTF2H4, RIPPLY3, MINDY1, EXOSC6, NOP56, IMPDH1, ADNP, ZNF768, PDE7A, HNRNPA2B1, PUS7, HYCC2, TUBA3E, FUS, ZFP91, FBXO41, YLPM1, TLE3, NAV1, RPIA, PPP1R14B, MRPL4, CNBP, KIF23, WDR33, RBMXL1, ILF3, MARK2, PTRHD1, SMG1, ZNF703, TUBB4B, AARS1, CTBP2, RAD54L2, RLIM, CIRBP
Column: thnov10p3451s2.xlsx-All_arginine_methylation_sites-All_arginine_methylation_sites_identified
Caption: Supplementary table 1  Click here for additional data file

Genes (403): G3BP1, TAF15, TBX2, INPP5J, CPSF6, PKP4, ARID1B, HNRNPAB, TPM2, SAMD4B, DDX23, NPM1, SLAIN2, SMNDC1, GPD1L, HNRNPF, RXRB, TLE3, CHTOP, HSD17B4, SUGP1, KRT19, C6orf132, NUP153, G3BP2, PABPN1, TAF9, RAI1, EPOP, GTPBP6, MARK2, RACK1, ARHGEF40, MARK3, RBM14, LEMD2, ZNFX1, TET2, EIF4G1, RPL13, PABPC1, SAP130, NUCLEOLIN, SFPQ, DERL1, RLIM, RBMXL1, API5, CEP85, LMNB1, LENG8, PRRC2A, CTTN, MAVS, RBM39, NOTCH3, HNRNPA3, PDCD7, CSDE1, GRIP1, OAS3, HNRNPH2, CREBBP, SMN1, KRT15, EOMES, OTUD5, PLEKHA6, TUBA1C, PDHB, UFM1, KMT2C, EPRS1, AIMP2, UVSSA, RBM33, CNDP2, MRPL4, GOT2, FUBP1, TUBB, ADAR, SCAF11, TULP4, ZNF687, ASXL2, H3-3A, PPP1R3F, TMC6, PHLDA2, THRAP3, NR1H2, PTRHD1, SHMT2, GIPC1, PKM, SRRM2, ZC3H13, PHF3, DIDO1, NELFA, TAF4B, COL3A1, EP300, GAS2L1, SLAIN1, PLEC, YBX1, ATRX, DHX36, ILF3, HNRNPU, ARID1A, FAM120A, CDK12, NCOA3, TRIP6, KRT80, TOX4, ABCF1, HERC6, PRPF40A, ADNP, PLEKHA4, ZNF703, SART3, PNN, DNAJB1, NUP107, IPO7, LMOD2, RANBP2, EIF4ENIF1, ACTB, KRT6A, LARP4, SAMD4A, NDUFS5, CAPRIN1, KANK2, VHL, ZNF639, ARHGAP32, SRSF6, DTX2, SRCAP, WEE1, FMR1, YBX3, HNRNPH3, CCT3, SESN3, CEP170B, KRT9, BCL9L, EPN3, DCP1A, TAGLN3, FOXK2, SON, TRMT1, GPSM1, LATS1, FBRSL1, TUBB2A, SSBP3, ZGPAT, RBM42, PRDX6, SNRPA, CSTF2, POP1, TRA2B, EIF2S2, ANGEL2, CHAMP1, NFIB, FASN, KHDRBS1, XPC, SAV1, BCL9, TUBB4B, MYH14, RBM7, SMG6, RACGAP1, BCOR, XRN2, HABP4, HNRNPM, PRRC2C, ZMIZ2, H2AC21, LARP4B, KAT6B, PRPF6, GATAD2A, MED14, SNRPN, TFG, HNRNPUL2, SETD1A, FECH, DBN1, GSE1, TAF4, PDS5A, POLR1G, HNRNPH1, CBX2, NCOR2, GLRX5, HUWE1, PUM2, RC3H1, ARHGEF16, SRSF2, SAMD1, ACIN1, HSP90AB1, NCOA1, MYH9, AKAP8, WWC1, BTF3, IRS2, KCNAB2, DDX3X, SMARCD1, TNRC6B, PABPC4, RPL15, SRSF1, OPA3, ESRP1, AKAP8L, PTCD1, TUBB2B, COL4A2, KRT2, STAU2, YLPM1, TAGLN2, XRCC1, HNRNPD, CDC42BPB, WDR33, ZNF503, RSRC2, TPR, CAT, TSEN54, CSTF2T, TUBA1B, SORBS2, HTRA2, HNRNPK, PRDX1, DYNC1LI2, ADAM9, TOPBP1, KHSRP, PDLIM7, KRT8, EP400, PPP1R13L, RPLP0, PDCD6IP, ACTC1, HSP90AA1, HNRNPC, MYH10, NONO, BBC3, VAX2, CCDC71L, PYGO2, TUBB3, PSMF1, SRSF9, HOXC13, RC3H2, DCAF6, ZBTB7A, TRIM24, DNAJC8, TROAP, RPS10, BPTF, TAF6, PRMT2, SPEN, CRTC2, CTBP2, KRT24, DDX17, MAP2K4, PLEKHG6, SRRT, PAK4, SNRPB, PI4KA, SMG1, KRT12, EIF4G2, SMG7, CCDC9, RPS6KB1, PRR36, TKT, TNIP1, TRIM33, KRT18, WIPF1, RUNX2, MAP3K20, ZC3H18, EWSR1, SF3B2, NUDT21, HSPB8, NHSL3, TIAL1, KRT1, RFX5, CCSER2, RBM27, STIL, OSBPL10, ITPKC, ZNF326, HNRNPL, STAU1, CMAS, PPP1R10, KIF1C, PPM1H, BCORL1, DDX21, STAT1, MED12, CHD7, HNRNPUL1, RBMX, SLC30A6, BAD, U2AF1, ALYREF, MCRIP2, TRA2A, ACTN1, PCF11, HNRNPA1, RPL4, PSME2, H3C1, FBRS, MISP, AKAP10, CTSB, EPPK1, DHX9, PDIA4, MAML3, TANC2, RPRD2, FXR2, ARMCX1, PFN1, PPME1, BSN, KMT2D, RPIA, CCAR2, H3C14, CIMAP1B, FAM120C, HSPA1A, NAV1, PKP3, AVL9, HNRNPA2B1, BORCS8-MEF2B, PHF21A, CGN, MEPCE, TUBB4A, CHTF8, WDR36, TUBA3E, NRGN, HCFC1, MIDEAS, MSI2, ZNF384, MBD3, GAPDHS, NCOA6, YTHDF1, WIPF2, FUBP3, AMBRA1
Column: thnov10p3451s2.xlsx-CARM1_FC_2-Unnamed_1
Caption: Supplementary table 1  Click here for additional data file

Genes (367): CREBBP, PTCD1, FXR2, ARHGAP32, TLE3, AKAP8, FECH, KRT24, ANGEL2, KRT19, G3BP1, H3-3A, ADAR, KRT2, PCF11, ZNF326, RACGAP1, DNAJC8, CIMAP1B, CNDP2, FUBP1, FAM120A, EIF4ENIF1, PAK4, MSI2, LARP4B, TET2, BCORL1, PLEC, HTRA2, SAMD1, PPM1H, ATRX, AMBRA1, HNRNPH3, EOMES, NCOA6, TUBA3E, ADAM9, TAF9, NCOR2, XRN2, KANK2, PRR36, ABCF1, PFN1, SLAIN1, HSPB8, YBX3, TKT, AIMP2, TRMT1, ILF3, ZNFX1, TANC2, RPIA, HNRNPH1, TRIM33, SNRPA, KAT6B, TRIM24, PKM, MYH9, HNRNPM, RC3H1, HNRNPUL2, ZNF384, MISP, BCL9L, GAPDHS, EIF4G1, WIPF2, ACTB, GLRX5, OAS3, PYGO2, RBM14, POLR1G, MIDEAS, PRDX6, SHMT2, LMNB1, RPL13, HSPA1A, CGN, PDCD7, CSDE1, KIF1C, GPD1L, DTX2, PHF3, NUDT21, EPPK1, PRDX1, CMAS, GOT2, ARHGEF16, EIF4G2, BCL9, PPP1R3F, MARK2, TUBB3, SRRM2, DIDO1, NPM1, SUGP1, TROAP, H3C1, CTSB, CCDC9, LARP4, ZGPAT, PDIA4, TIAL1, HNRNPD, SSBP3, SCAF11, API5, HSP90AA1, WDR36, TBX2, YBX1, RAI1, DNAJB1, SON, HNRNPL, BSN, TUBB2A, TRA2A, XPC, EIF2S2, ACTC1, PDCD6IP, EP400, ZNF703, MED12, TAGLN2, KRT18, CTBP2, GPSM1, IPO7, RXRB, BBC3, KRT80, THRAP3, HSD17B4, ZC3H13, TUBA1C, CDC42BPB, RACK1, CSTF2T, MEPCE, STAU2, AKAP8L, KRT15, MAVS, TOX4, KCNAB2, NFIB, KRT12, GSE1, NHSL3, MRPL4, RUNX2, SRSF1, HNRNPH2, NCOA1, TSEN54, RSRC2, HNRNPA3, SF3B2, TPM2, RFX5, SNRPN, NDUFS5, SMARCD1, BORCS8-MEF2B, CEP85, GTPBP6, MYH10, KMT2C, H3C14, CDK12, SAMD4A, HNRNPC, BCOR, CAT, PRRC2A, CRTC2, AKAP10, WIPF1, XRCC1, DDX17, SRSF6, SPEN, TUBB, NONO, HERC6, CEP170B, CCDC71L, SAV1, WEE1, RANBP2, SAMD4B, TULP4, PABPC4, ARHGEF40, SMG6, RPL15, TOPBP1, TUBB4B, RPRD2, DHX36, PUM2, TAF15, TUBB2B, PPP1R10, ARID1B, INPP5J, PRRC2C, TPR, ZNF503, HCFC1, SMG1, STAU1, HNRNPUL1, SRRT, ZMIZ2, MBD3, TAF4, TAGLN3, OPA3, CHD7, SLAIN2, HNRNPU, COL3A1, BPTF, MCRIP2, GATAD2A, CCAR2, HUWE1, LEMD2, PKP4, NAV1, RBM33, PLEKHA4, EWSR1, WWC1, GRIP1, TRIP6, TUBA1B, CPSF6, PRPF40A, ZC3H18, KMT2D, SRCAP, DCAF6, SMG7, ZBTB7A, FBRSL1, SART3, PDS5A, PRPF6, CCSER2, MED14, U2AF1, KRT1, LATS1, YTHDF1, PRMT2, RPS10, ARMCX1, UFM1, CSTF2, HNRNPA1, SMN1, H2AC21, PNN, ASXL2, ZNF687, FOXK2, MAML3, PKP3, PSMF1, FAM120C, STIL, HSP90AB1, ALYREF, NUP107, RPLP0, MAP2K4, SAP130, ARID1A, C6orf132, TAF6, NUCLEOLIN, ESRP1, SNRPB, NCOA3, RBM27, SRSF9, PSME2, SORBS2, PHF21A, RBM7, CCT3, ACTN1, CHTF8, RPS6KB1, VHL, CHAMP1, RBMXL1, TUBB4A, SMNDC1, KRT6A, KHSRP, HNRNPK, EPRS1, PI4KA, RBMX, SLC30A6, RBM42, KRT8, DBN1, YLPM1, KHDRBS1, HOXC13, FASN, PDLIM7, AVL9, POP1, NUP153, DYNC1LI2, EP300, DCP1A, TRA2B, MYH14, ACIN1, PPP1R13L, PABPC1, DDX3X, RC3H2, WDR33, GIPC1, SETD1A, PDHB, NELFA, TNRC6B, DDX23, VAX2, STAT1, PHLDA2, EPOP, PTRHD1, TNIP1, HNRNPA2B1, SRSF2, LENG8, EPN3, FMR1, PLEKHG6, KRT9, OSBPL10, COL4A2, FUBP3, LMOD2, TAF4B
Column: thnov10p3451s2.xlsx-CARM1_methylome-Unnamed_1
Caption: Supplementary table 1  Click here for additional data file

Genes (229): PKP4, CCSER2, NUDT21, CHD7, DDX23, IPO7, NPM1, TIAL1, DTX2, PTCD1, GSE1, MIDEAS, ZGPAT, RBM42, CGN, CMAS, KAT6B, ZNF703, CREBBP, ARHGEF40, API5, PDIA4, PYGO2, SSBP3, SRCAP, CSTF2T, PHF21A, EPPK1, MAP2K4, OAS3, LATS1, MAVS, MAML3, ZMIZ2, RC3H1, ANGEL2, CCDC71L, GOT2, COL3A1, CDC42BPB, SRSF6, SMNDC1, OPA3, ZNF384, ARID1B, EP400, TOX4, TKT, PDHB, UFM1, HSP90AA1, KRT24, STIL, NAV1, GIPC1, NONO, VAX2, YTHDF1, SNRPA, RACGAP1, ZNF687, LMOD2, PLEC, ARHGEF16, SLAIN2, DNAJC8, EIF4G2, DCAF6, SRSF2, BCL9, GPD1L, RSRC2, EIF4ENIF1, KCNAB2, PRPF40A, CIMAP1B, PSME2, HTRA2, HOXC13, ACTN1, XRCC1, SMARCD1, VHL, EPOP, TNRC6B, STAT1, PRMT2, ACTB, TRA2A, RPS6KB1, CNDP2, MED14, TBX2, TROAP, SMG6, LMNB1, SAMD4A, KRT12, HSD17B4, EIF2S2, PFN1, KRT80, POLR1G, NCOA6, EP300, EPRS1, MBD3, RXRB, XPC, ESRP1, MSI2, WEE1, SRRT, GAPDHS, SUGP1, TUBA1C, PLEKHG6, ARID1A, STAU1, PHLDA2, BCORL1, CHAMP1, SMN1, WDR36, SAP130, FUBP1, RPLP0, RANBP2, TSEN54, TAF4B, CCDC9, RPIA, KRT2, TAF4, TET2, CSDE1, CAT, GPSM1, PPM1H, ADAM9, NCOA1, ZBTB7A, SORBS2, PDS5A, HUWE1, DHX36, BCOR, CEP85, EOMES, COL4A2, CPSF6, RAI1, PRDX1, SHMT2, SLAIN1, SMG1, RC3H2, PI4KA, FXR2, PABPC4, NHSL3, GATAD2A, RBM7, TAF6, TOPBP1, TAF9, PKP3, PRPF6, FECH, PPP1R3F, MCRIP2, WIPF1, NFIB, RPL15, DBN1, NUP107, RPS10, MYH9, CDK12, NCOA3, PUM2, SAV1, PDCD7, KRT6A, PDLIM7, ZC3H13, U2AF1, SAMD4B, AVL9, ARMCX1, ASXL2, CTSB, BBC3, TAGLN3, ABCF1, BORCS8-MEF2B, RACK1, DNAJB1, SMG7, RPRD2, FBRSL1, FOXK2, PRDX6, AKAP10, PTRHD1, GLRX5, TNIP1, NDUFS5, CRTC2, HERC6, EPN3, TULP4, CEP170B, ZNF503, PDCD6IP, RUNX2, SLC30A6, LENG8, TLE3, DCP1A, CCT3, AIMP2, MEPCE, RFX5, TRMT1, BSN, PKM, MED12, PHF3
Column: thnov10p3451s2.xlsx-CARM1_exclusive-Unnamed_1
Caption: Supplementary table 1  Click here for additional data file

Genes (18): NRIP1, SIAH2, PSAT1, SMAD7, FOXC1, PGR, TFF1, TDRD3, GREB1, TSKU, MED12, CAD, CARM1, SMNDC1, APOA1, SND1, PDCD2L, PRSS23
Column: thnov10p3451s4.xlsx-Sheet2-Name
Caption: Supplementary table 3  Click here for additional data file

Paper: PMC7069091
